Paper: PMC3282072
Gene lists read by software from the paper's tables and supplementary files (Rummagene). Names were converted to human gene symbols, whatever the organism studied; row order is not kept.

Column: oncotarget-02-1134-s005.pdf-0-Unnamed_0
Caption: 38 were down regulated by M-110 treatment in both cell lines (Figure 1 and **Supplementary Table 1**)
Genes (54): ADM, ANGPTL4, ANKRD37, ARG2, ARID3A, ATF3, BEND5, BHLHE40, BIK, BTN2A1, C2orf72, CCNE2, CFAP96, CHAC1, CSRNP1, CXCR4, DDIT4, DPYSL4, DUSP1, EGR1, ELF3, ENO2, ERRFI1, FOS, FOSB, GADD45A, GADD45B, GPR155, HILPDA, HK2, IGFBP3, INSIG2, KCTD11, KISS1R, LMTK1, LOX, MXD1, MXI1, NDRG1, PFKFB4, POFUT4, PPP1R3B, PPP1R3G, RELT, RIMKLA, RORA, SESN2, SNX33, SOCS3, STARD4, TCAF2, TMEM74B, TNFAIP3, ZBTB1

Column: oncotarget-02-1134.pdf-1-Unnamed_1
Genes (32): ADM, ANGPTL4, ARG2, ATF3, AURKA, BTN2A1, CCNB1, CCNE2, CDCA8, CENPA, CXCR4, CYP1B1, DDIT4, DUSP1, ENO2, FGF2, FOS, FOSB, GADD45A, GADD45B, H1-0, H3C2, MXI1, NDC80, NDRG1, NEK2, NUDT6, PLK1, PPP1R3B, SOCS3, STARD4, TNFAIP3

Column: oncotarget-02-1134.nxml--Transcr_Factor
Caption: A Venn diagram of the number of genes responding to treatment with **1**  Description of the 36 common gene setSymbolc-MYCATF3CCNE2CXCR4DDIT4FOSNDRG1PPP1R3BTNFAIP3RASFF2SOCS3CCNB1CDCA8CENPAHIST1H3BNDC80NUDT6PLK1c-MYC/PIM-1BTN2A1FOSBGADD45BSTARD4FOXO3aGADD45AMXI1AURKANEK2H1F0c-mybFGF2TOP2aRUNXANGPTL4ENO2CYP1B1
Genes (30): ANGPTL4, ATF3, AURKA, BTN2A1, CCNB1, CCNE2, CDCA8, CENPA, CXCR4, CYP1B1, DDIT4, ENO2, FGF2, FOS, FOSB, GADD45A, GADD45B, H1-0, H3C2, MXI1, MYB, NDC80, NDRG1, NEK2, NUDT6, PLK1, PPP1R3B, SOCS3, STARD4, TNFAIP3
